Paper: PMC2518266
Source: Rummagene, which extracts columns of genes from supplementary tables. Genes are given as human symbols even where the study used another organism, and not in the table's order.

Column: 1756-0500-1-4.nxml--Triplet_1
Caption: The SP and CP values for all 64 triplets are shown in Table **1**  List of 64 triplets and their CP and SP values calculated for human genesGCAGCTCTGCCAGAGTGCGAATGGAAGGGGAGACCTCAATCCCACAGG
Genes (10): AGA, TGM2, MPG, GCA, GAA, QPCT, SFXN1, FLVCR2, FBN2, TSHZ1
